Paper: PMC5575314
Source: Rummagene, which extracts columns of genes from supplementary tables. Genes are given as human symbols even where the study used another organism, and not in the table's order.

Column: 41598_2017_9563_MOESM6_ESM.xls-LAPs-Gene_name
Caption: low-abundance proteins (LAPs) with concentrations below 100 ng/mL (based on published data) (Supplementary Table **S5**)  Supplementary Table S5
Genes (28): F2, SELL, DEFA3, ALDOB, KLK3, F7, PRSS1, PON3, DSP, LYZ, VCAM1, CTSL, FABP5, AHNAK, AGA, MASP1, SLC4A1, SERPINB3, LYVE1, IGFBP3, PI16, HSPA9, PIP, ATP5F1A, LDB3, CDH5, TTN, S100A7

Column: 41598_2017_9563_MOESM2_ESM.xls-TSP_PEG4000__solution_rep_1-Gene_name
Caption: final identification. All proteins and their matching unique peptides are listed in Supplementary Tables **S1**  Supplementary Table S1
Genes (65): SELENOP, IGLL5, HBB, APOC3, APOC2, FETUB, APOM, HRG, LUM, SERPINF2, HP, CP, RBP4, BOP1, PGLYRP2, PPP1R13L, LCAT, APOC1, CLU, LRG1, SERPINA1, ORM1, B2M, AMBP, SERPINA3, LYVE1, APOF, CA1, ORM2, APOA1, KNG1, TMEM198, ECM1, GP1BA, AHSG, TF, APOH, HBA1, APOA2, AZGP1, TTR, GPX3, HPR, SERPING1, APOD, GPLD1, C4B, HPX, CNDP1, HGFAC, ENPP3, GC, EEF2K, A1BG, F2, APOA4, PPBP, AFM, CLEC3B, SELL, MGAT5, SERPINC1, PI16, IGF2, CST3

Column: 41598_2017_9563_MOESM2_ESM.xls-TSP_PEG4000__solution_rep_2-Gene_name
Caption: final identification. All proteins and their matching unique peptides are listed in Supplementary Tables **S1**  Supplementary Table S1
Genes (58): LRG1, TTR, PPBP, GPLD1, GC, LUM, APOD, AMBP, SERPINC1, HBA1, HPX, B2M, APOF, APOA1, HRG, SELENOP, HP, IGF2, APOM, AHSG, LYVE1, PI16, HBB, CLU, CP, RBP4, ECM1, ORM2, TF, PGLYRP2, HPR, CNDP1, APOA4, HGFAC, APOA2, CRISP3, APOC1, F2, APOC3, LCAT, SERPINA3, SERPING1, AFM, AZGP1, SERPINA1, FETUB, SELL, C4B, CST3, APOC2, CLEC3B, CA1, A1BG, KNG1, APOH, ORM1, ICAM2, GPX3

Column: 41598_2017_9563_MOESM2_ESM.xls-TSP_PEG6000__solution_rep_1-Gene_name
Caption: final identification. All proteins and their matching unique peptides are listed in Supplementary Tables **S1**  Supplementary Table S1
Genes (77): CNDP1, SERPINA3, GP1BA, AZGP1, APOM, GC, SERPING1, APOA2, APOC3, ECM1, APOH, CD44, PI16, A1BG, PTPRJ, IGLL5, GPX3, AHSG, SERPINF2, SELL, IGF2, CLU, CST3, LYVE1, HP, ARHGEF18, BST1, ATRN, PTGDS, KNG1, LAMP2, FETUB, CLEC3B, F5, CFB, APOF, PPBP, LRG1, APOC2, ORM1, HBA1, TTR, HRG, MPP3, APOA4, HGFAC, FGA, HPX, CP, KIF27, SERPINC1, ADIPOQ, BTD, TF, LCAT, CCDC126, APOD, ORM2, ICAM2, B2M, SAA1, PEPD, C4B, RBP4, APOA1, SELENOP, AMBP, IGFBP3, AFM, F2, CPN2, CA1, SERPINA1, HBB, HPR, LUM, APOC1

Column: 41598_2017_9563_MOESM2_ESM.xls-TSP_PEG6000__solution_rep_2-Gene_name
Caption: final identification. All proteins and their matching unique peptides are listed in Supplementary Tables **S1**  Supplementary Table S1
Genes (77): APOF, CLEC3B, CST3, ECM1, SELENOP, SELL, HP, B2M, PTPRJ, HPX, SERPINA3, SERPINF2, LUM, C1orf56, APOA1, ORM2, CNDP1, APOA2, CCDC126, IGFBP3, APOC2, FETUB, APOC1, IGLL5, LRG1, CPN2, F5, ICAM2, IGLL1, PSAP, APOC3, ORM1, TREML1, CP, DPP4, RBP4, HRG, PTGDS, CD44, GC, ATRN, APOA4, SPARC, PVR, APOH, TF, PI16, HBB, KNG1, HGFAC, APOD, AZGP1, APOM, SAA1, HPR, CA1, AFM, F2, CLU, SERPINC1, GPX3, AMBP, GP1BA, A1BG, HBA1, PPBP, LCAT, AHSG, SERPINA1, LYVE1, PGLYRP2, SERPING1, FGA, TTR, CFB, TMEM198, BTD

Column: 41598_2017_9563_MOESM2_ESM.xls-FC-TSP_PEG4000__solution_rep_1-Gene_name
Caption: final identification. All proteins and their matching unique peptides are listed in Supplementary Tables **S1**  Supplementary Table S1
Genes (103): CLEC3B, GC, ORM1, APOC2, C1S, C3, APOE, ORM2, APOA1, SERPINA4, AGT, GPLD1, SERPING1, TTR, CNDP1, C9, APOF, ITIH1, IGF2, SERPINA7, LCAT, APOL1, C2, CFH, IGFBP3, BNIP5, PPBP, PON1, HABP2, ITIH3, SAA4, CP, GSN, BTD, C6, KLKB1, SHBG, CPN1, CFB, RBP4, PGLYRP2, F2, HP, C5, AMBP, F5, A2M, MASP1, APCS, ECM1, SERPINA6, SERPINC1, FRYL, SERPINF2, TF, PLG, HBB, FETUB, APOA4, HBA1, A1BG, SERPINA1, LUM, CPB2, VTN, PI16, ACTC1, APOA2, SERPINA3, APOM, TMEM198, LYVE1, ITIH4, APOD, CLU, VCAM1, AFM, F13B, HRG, SELENOP, ITIH2, C4A, APOC3, LRG1, CPN2, SERPINF1, CFHR2, LCP1, CFI, CST3, SERPIND1, AZGP1, ABCF1, LGALS3BP, CST7, C7, HPR, GPX3, C4B, HPX, KNG1, AHSG, APOH

Column: 41598_2017_9563_MOESM2_ESM.xls-FC-TSP_PEG4000__solution_rep_2-Gene_name
Caption: final identification. All proteins and their matching unique peptides are listed in Supplementary Tables **S1**  Supplementary Table S1
Genes (106): APOL1, SERPINA5, APOC2, RBP4, APOH, MASP1, HPX, LYVE1, SERPINA4, CLU, LGALS3BP, SERPINF2, SELL, TGFBI, PLG, SERPINA7, APOA4, C5, APOM, SERPING1, LCAT, SAE1, APOE, BNIP5, KNG1, FETUB, LUM, C9, HP, F2, CDH5, HGFAC, F13B, C3, CPB2, APCS, CLEC3B, CNDP1, HBA1, AGT, GC, HBB, HRG, AHSG, CFB, TMEM198, CST7, PON1, CFH, LCP1, POTEF, ALDOB, C8A, ARHGAP45, GPLD1, SERPINA1, APOC3, BTD, ECM1, C6, SERPINF1, CPN1, CPN2, C4B, ORM1, C1S, SERPINA6, CFI, C7, ITIH1, RPS27A, GPX3, KLKB1, CST3, ORM2, AZGP1, APOF, ITIH2, ITIH3, HPR, F5, CP, APOA2, SERPINC1, APOD, SERPIND1, HABP2, LRG1, CFHR2, APOA1, AMBP, PGLYRP2, C8B, A2M, PPBP, SELENOP, AFM, A1BG, GSN, IGFBP3, ITIH4, SAA4, TF, TTR, VTN, SERPINA3

Column: 41598_2017_9563_MOESM2_ESM.xls-FC-TSP_PEG6000__solution_rep_1-Gene_name
Caption: final identification. All proteins and their matching unique peptides are listed in Supplementary Tables **S1**  Supplementary Table S1
Genes (94): RBP4, C7, SERPINA4, ORM1, HBB, LCP1, AGT, LCAT, FETUB, AHSG, KLKB1, HBA1, PON1, PGLYRP2, LRG1, SELENOP, A1BG, TMEM198, SERPINA7, AFM, APOM, F5, HPR, GC, ORM2, AMBP, APOD, DCD, F13B, CFB, SERPINA1, ITIH3, CST3, C4B, CPN2, ALDOB, A2M, SERPINA3, F2, SERPING1, PF4V1, SAE1, C6, IGFBP3, COL6A5, SAA4, HPX, LUM, C9, APOC2, LYVE1, ITIH2, PPBP, CPB2, C1S, C5, SERPINC1, ITIH4, LGALS3BP, PLG, APOA4, SERPIND1, CNDP1, CLEC3B, GPX3, CFI, CLU, SERPINF1, HRG, AZGP1, SERPINA6, APOF, CP, APOL1, APOA1, CST7, ECM1, VTN, APOE, APOH, HP, CPN1, TF, BTD, SERPINF2, GPLD1, HABP2, APCS, ITIH1, KNG1, APOA2, C3, TTR, GSN

Column: 41598_2017_9563_MOESM2_ESM.xls-FC-TSP_PEG6000__solution_rep_2-Gene_name
Caption: final identification. All proteins and their matching unique peptides are listed in Supplementary Tables **S1**  Supplementary Table S1
Genes (98): APOF, ACTB, KNG1, CNDP1, HABP2, SAE1, ALDOB, SERPINA6, LRG1, C9, SERPIND1, LYVE1, F13B, C4A, LUM, ORM2, AMBP, ECM1, APOC2, AFM, KLKB1, LDHC, CPB2, SERPING1, SERPINF1, SERPINA7, CPN2, AHSG, ITIH1, PON1, SAA4, HPX, AGT, SERPINA4, GSN, APOD, ITIH4, HBA1, SERPINF2, HBB, C8A, ITIH2, CST3, SERPINA1, C7, C3, VTN, SERPINA3, ORM1, APOA4, LCP1, CFH, APOL1, BNIP5, BTD, PGLYRP2, TF, TMEM198, APOH, ITIH3, A2M, APOA1, APOA2, F5, HPR, CPN1, HRG, APOM, CP, SERPINC1, PI16, AZGP1, FETUB, DEFA3, CFI, F2, DCD, C5, PLG, APCS, A1BG, PPBP, C6, APOE, CFB, CLEC3B, LCAT, HP, PON3, IGFBP3, GC, GPX3, CLU, TTR, SELENOP, RBP4, C1S, SELL

Column: 41598_2017_9563_MOESM2_ESM.xls-FC-TSP_PEG4000__gel_rep__1_1-Gene_name
Caption: final identification. All proteins and their matching unique peptides are listed in Supplementary Tables **S1**  Supplementary Table S1
Genes (55): CFB, ITIH1, AGT, ITIH4, TF, TRIP11, APOL1, ATP5F1A, C4A, SAG, SERPINC1, SERPINA3, HP, C5, AHSG, APOA1, KNG1, HSPG2, AZGP1, APOA2, SERPINF1, TTR, HBA1, APOE, ORM1, A1BG, HPX, APOC3, C9, SERPINF2, CP, LRG1, DCD, CLU, PGLYRP2, GC, AMBP, APOD, ITIH2, A2M, SERPING1, ITIH3, C1S, PON1, LUM, APOH, BTD, SERPINA1, SERPIND1, C3, GSN, APOA4, VTN, AFM, HRG

Column: 41598_2017_9563_MOESM2_ESM.xls-FC-TSP_PEG4000__gel_rep__1_2-Gene_name
Caption: final identification. All proteins and their matching unique peptides are listed in Supplementary Tables **S1**  Supplementary Table S1
Genes (44): CFB, SERPINA1, ORM1, APOA4, SERPIND1, APOA2, C3, AGT, HPX, ITIH1, C4A, SERPING1, ITIH4, C5, AFM, DCD, APOH, HP, KNG1, CLU, SERPINA3, LRG1, SERPINC1, C1S, LUM, ITIH2, A2M, AMBP, GC, APOL1, PATJ, C9, CCDC127, APOA1, TTR, AZGP1, CP, SERPINF2, A1BG, AHSG, PON1, GSN, TF, SAG

Column: 41598_2017_9563_MOESM2_ESM.xls-FC-TSP_PEG4000__gel_rep__2_1-Gene_name
Caption: final identification. All proteins and their matching unique peptides are listed in Supplementary Tables **S1**  Supplementary Table S1
Genes (58): GSN, LRG1, TTR, AGT, SERPINC1, SERPINA3, RBP4, ITIH4, HRG, HBB, VTN, CLU, TMEM198, CP, AHSG, SAG, HBA1, C4A, A2M, APOA1, IGLL5, C1S, SERPINA1, GC, SERPINF2, ITIH2, APOA2, HRNR, C5, PGLYRP2, HP, DCD, APOA4, SERPINA7, SERPIND1, KNG1, LUM, BTD, APOD, CFB, CPN2, SERPINF1, TF, SERPING1, APOL1, APOE, AMBP, ORM1, C9, AFM, CFI, AZGP1, C3, HPX, APOH, PON1, ITIH1, A1BG

Column: 41598_2017_9563_MOESM2_ESM.xls-FC-TSP_PEG4000__gel_rep__2_2-Gene_name
Caption: final identification. All proteins and their matching unique peptides are listed in Supplementary Tables **S1**  Supplementary Table S1
Genes (42): HPX, APOL1, DCD, GSN, LUM, APOE, CLU, ITIH1, LRG1, TF, APOH, PON1, CFB, AZGP1, SERPINA1, ITIH4, TTR, KNG1, CP, A1BG, A2M, SERPINF1, ITIH2, AMBP, GC, SERPIND1, SERPINC1, C9, APOC3, SERPINF2, SERPINA3, AGT, C1S, AHSG, C3, AFM, APOA2, APOA1, HP, SERPING1, C4A, APOA4

Column: 41598_2017_9563_MOESM2_ESM.xls-FC-TSP_PEG6000__gel_rep__1_1-Gene_name
Caption: final identification. All proteins and their matching unique peptides are listed in Supplementary Tables **S1**  Supplementary Table S1
Genes (76): APOA1, GC, SERPING1, APOB, CP, C4BPA, ORM1, HSPG2, LUM, F2, APCS, CFI, AHSG, CLU, C1S, C3, AFM, TF, SERPINA3, HP, ITIH2, C1R, DIRAS2, APOA4, HDGFL3, FN1, SERPINA1, IGFALS, AGT, C7, APOH, PGLYRP2, HRNR, GPLD1, ITIH1, CFH, HBB, PON1, TTR, HRG, C2, VTN, HBA1, AMBP, GSN, A1BG, HPR, ITIH3, SERPINC1, A2M, HSPA9, KLKB1, DCD, ATP5F1A, DLST, C6, KNG1, APOE, F12, HPX, CPN2, SERPINF1, CFB, C9, C5, PLG, SERPINF2, SERPIND1, C4B, APOL1, ITIH4, CPN1, BTD, LRG1, APOA2, C4A

Column: 41598_2017_9563_MOESM2_ESM.xls-FC-TSP_PEG6000__gel_rep__1_2-Gene_name
Caption: final identification. All proteins and their matching unique peptides are listed in Supplementary Tables **S1**  Supplementary Table S1
Genes (19): TF, TMEM198, HP, SAG, HPX, APOH, DCD, A2M, AGT, AHSG, APOA1, SERPINF2, C9, SERPIND1, KNG1, SERPINC1, SERPINA3, SERPINA1, SERPINA7

Column: 41598_2017_9563_MOESM2_ESM.xls-FC-TSP_PEG6000__gel_rep__2_1-Gene_name
Caption: final identification. All proteins and their matching unique peptides are listed in Supplementary Tables **S1**  Supplementary Table S1
Genes (67): PON1, APOC3, SERPINC1, HP, APOE, DLST, C4B, SERPINA3, GC, LUM, C4A, HBA1, HBD, HPX, APCS, SERPINA1, CFB, C9, C5, GPLD1, C1R, ITIH1, GSN, APOH, SERPIND1, APOA2, AMBP, F2, TTR, AHSG, CFH, VTN, APOL1, IGFALS, APOA1, C2, CP, PLG, C7, C3, APOB, HRNR, SERPINF2, CLU, ITIH3, PGLYRP2, HPR, A2M, AFM, KNG1, CPN2, BTD, APOA4, C4BPA, TF, SERPING1, A1BG, DCD, CPN1, C1S, C6, ITIH2, ITIH4, HRG, FN1, IGLL5, CFI

Column: 41598_2017_9563_MOESM2_ESM.xls-FC-TSP_PEG6000__gel_rep__2_2-Gene_name
Caption: final identification. All proteins and their matching unique peptides are listed in Supplementary Tables **S1**  Supplementary Table S1
Genes (16): HPX, TF, SERPINA7, KNG1, WDR81, APOA1, DCD, A2M, C9, SERPINA1, AHSG, SERPINC1, SERPINF2, SERPINA6, SERPINA3, AGT
